Paper: PMC6563844
Source: Rummagene, which extracts columns of genes from supplementary tables. Genes are given as human symbols even where the study used another organism, and not in the table's order.

Column: fimmu-10-01097.nxml--Annotated_Target
Caption: connectivity of the respective target genes in our network were also taken into consideration (**Table 1**)  Inhibition of influenza A virus replication by licensed drugs with Drug ID and cellular targets identified by bioinformatics analysisAKT1, JUN, MAPK1ATP6V1AFGFR2IFNGR2OPRS1PGDPLAUMAPK1JUNAKT1,TNK2NAGK, NAGPASLC1A3ATP6V1B2
Genes (10): SLC1A3, ATP6V1B2, FGFR2, MAPK1, PLAU, IFNGR2, JUN, PGD, ATP6V1A, SIGMAR1
